Paper: PMC4087096
Source: Rummagene, which extracts columns of genes from supplementary tables. Genes are given as human symbols even where the study used another organism, and not in the table's order.

Column: v1.xml-Table_2-Unnamed_1
Genes (14): CDK5, CDK7, CLK1, CLK2, CLK4, CSNK1A1L, CSNK1D, CSNK1E, CSNK1G2, CSNK1G3, DYRK1A, DYRK1B, HIPK1, HIPK4

Column: v1.xml-Table_3-Unnamed_2
Genes (24): ALK, CABLES1, CABLES2, CCNH, CCNK, CCNT1, CCNT2, CDK10, CDK2, CDK5, CDK7, CDK9, CLK2, CSNK1D, CSNK1E, CSNK1G1, CSNK1G2, DCAF7, DYRK1A, ERCC2, MNAT1, PAK4, RPS6KA4, STK33

Column: v1.xml-Table_4-Gene
Genes (16): DDIT4, DUSP1, FADD, GADD45A, GADD45G, ING1, MYCN, NEDD9, PHLDA1, PLEKHF1, PPM1D, RGS2, SIAH1, TRAF6, TXNIP, ZNF830
